Paper: PMC6797479
Gene lists read by software from the paper's tables and supplementary files (Rummagene). Names were converted to human gene symbols, whatever the organism studied; row order is not kept.

Column: elife-46380.nxml--Gene_names
Caption: The ninety-seven proteins identified in both experiments (**Table 1**)  List of PKACa substrates.Proteins are listed according to the log of fold changes of AS-PKACα to WT- PKACα. Two independent experiments have been done to prepare the PKACα substrates samples for mass spectrometric analysis.Table 1—source data 1.The full list of proteins identified in both experiments is providedANKRD40ALKBH5ARHGAP35ATG16L1SIK3;KIAA0999SH3PXD2BSUGP1ANAPC4HTATSF1NFATC1LEPREL2ZC3H13PPP1R12CPPP1R12ACDK17RAPGEF2SHANK3MPRIPPRKAR2BPRKAR2ANUMA1SYNJ2MYO18APHLDB1ERCC5;BIVM-ERCC5TPRPLCL1MYO10DOCK1ROCK2
Genes (28): ALKBH5, ANAPC4, ANKRD40, ARHGAP35, ATG16L1, CDK17, DOCK1, HTATSF1, MPRIP, MYO10, MYO18A, NFATC1, NUMA1, P3H3, PHLDB1, PLCL1, PPP1R12A, PPP1R12C, PRKAR2A, PRKAR2B, RAPGEF2, ROCK2, SH3PXD2B, SHANK3, SUGP1, SYNJ2, TPR, ZC3H13

Column: elife-46380-table1-data1.docx-0-Gene_names
Caption: The ninety-seven proteins identified in both experiments (**Table 1—source data 1**)  The full list of proteins identified in both experiments is provided
Genes (94): ACLY, AHCY, AKAP9, ALKBH5, ANAPC1, ANAPC4, ANAPC5, ANAPC7, ANKRD40, ARHGAP17, ARHGAP31, ARHGAP35, ARHGEF17, ATG16L1, ATG5, CAMSAP2, CCDC88C, CCN2, CDC16, CDC23, CDC27, CDK17, CNOT12, CNOT2, CNOT3, DDX17, DOCK1, EPB41L3, FARSB, FCHSD2, FDFT1, HTATSF1, IWS1, KIF13B, KIF2A, KIF2C, KIF5B, KLC1, MAGED2, MAST4, MATR3, MCM3, MKI67, MORC3, MPDZ, MPRIP, MYO10, MYO18A, NFATC1, NHSL1, NUMA1, NUP107, NUP133, P3H1, P3H3, PALM2AKAP2, PALMD, PDE4D, PHLDB1, PHLDB2, PKN1, PLCL1, PLEC, PPP1R12A, PPP1R12C, PRKAR2A, PRKAR2B, PRPF31, PSMG1, RAB11FIP5, RAI14, RAPGEF2, RIF1, RIMKLB, ROCK2, SASH1, SCAMP3, SF1, SH3PXD2B, SHANK3, SPAG9, SPTBN1, SRPRB, SSR3, SUGP1, SYNJ2, SYNPO, TBL1XR1, TPR, TRIOBP, VASP, YWHAG, ZC3H13, ZNF207
